Gene lists read by software from the paper's tables and supplementary files (Rummagene). Names were converted to human gene symbols, whatever the organism studied; row order is not kept.

Genes (345): CDK19 ADGRB3 ERGIC1 SP3 FNBP1 RNMT ZNF148 KIAA1549L MBNL2 BANK1 ARID4B SERPINE2 AGO2 JKAMP PISD SSTR1 HTRA2 ARL8B AQP4 CALCR MAN1A1 ARID5B ZDHHC22 DR1 FAM13C PYGB MCU COPS5 AKAP9 HS2ST1 CADPS2 ANKRD44 ASAP2 MYCN GSN PSMF1 NEFM RNF157 LRRC75B OLFM3 COX6C S100B TMEM41B LINGO2 CBX3 UIMC1 PCNX4 CELF5 CHL1 GID8 LRRC7 CLVS2 AP1G1 SEC31A CUEDC2 SNN THADA GOLGA2 SEMA3C PIK3C2B RGS7 ASZ1 HDLBP ATP13A3 IRS1 GRIA4 RASD2 SCG3 TCF20 STK11IP NEFL CAND1 PSMC3 UTS2B PPFIBP1 SPRYD7 FAM13A DCLK2 GATC KCNK10 ATP8A2 MFN2 SF3B4 GPI FAM169A GBF1 PRRC2C FAF2 TRAK2 DENND5B NECTIN3 INSM1 CTDSPL2 G3BP1 ARHGAP12 NTS ERCC6L2 GLIPR2 ARL5B NRDC KIAA0513 HS3ST5 FRRS1L FZR1 TUBA4A CNOT6 RUFY1 VCP NOP16 RTN4IP1 SLC20A2 CMPK1 RYBP CCDC92 KCNRG ARG2 IP6K1 CNRIP1 SHLD1 AIDA FBXO9 MAP2K1 ATG16L1 SETBP1 EIF4G3 JADE3 RAPGEF2 GLRB RASGRF1 CACNG4 ELAPOR2 SPHKAP CNPPD1 CYP7A1 PPM1H TBC1D19 TTYH3 HJURP ATG13 COLGALT2 RAB11FIP4 SEMA3E NRN1 LSM11 RFTN1 EPRS1 CDH11 POMGNT2 CDKN1B STUM ACLY PRRT2 RSL1D1 ZBTB44 SYNC GDPD1 THY1 SWI5 PLEKHA1 HADHB C1GALT1 FRZB PSMG2 SLMAP RFXAP MEX3D CTNND2 RORB MTPN RNF185 XPNPEP1 TACC1 HUNK CAP2 MAP1A THBS2 DDX31 ITM2C MICOS10 RNF144A KBTBD3 ZNF830 WWOX ATP5MC3 SDC1 TOMM70 ANXA6 RAB30 ZNF385C APC AURKAIP1 ZDHHC13 PPP1R14C TOMM5 KLHL2 BRI3BP RFX7 CADM1 SLC22A23 CD47 TRARG1 UBE2B PLPP4 SRSF11 GPM6B MAP1LC3A CCDC91 MAP7D2 CAMTA1 PTPA PGM1 SGTB SRRM4 POLDIP2 KIAA0930 LTN1 LRRK1 GOLGB1 DACT2 USP38 TUBGCP5 AVEN SV2B PRKACB SORCS1 DPP10 ACER3 STAT3 OGDHL ABHD3 MAP4 NEXMIF MAPK14 STXBP5L FOXO1 AGRP TRMT9B MPP1 PRUNE2 MICU1 RB1CC1 MATN2 PPTC7 SUN1 CYFIP1 SLC24A2 MRPL28 FNDC4 METTL22 PPHLN1 AGPAT3 KCNH7 PHF20L1 GRM5 ADGRV1 CLDN12 MS4A15 CHTOP SERTM1 EIF2B1 PTPRN2 C15orf40 GAP43 DHX35 DCAF6 TBR1 FAM135A BSDC1 ZNF706 ITGB1BP1 QSOX1 CTSB DACH1 MTMR2 SLC22A15 FIP1L1 PLIN2 ADAM23 EIF4H SLC46A1 C11orf58 PPFIA2 RAB12 ZNHIT6 DOCK4 NT5DC1 ABCA2 PCYT1A LCORL RUNX1T1 PTTG1IP GMDS KMT2C CISD2 RIC8A CA8 KANK1 INPP4A RAD21 SHANK2 CAB39L SLC46A3 SLC32A1 AHCY PAQR9 RAB9B YWHAQ MMADHC CHID1 MICAL3 DNAJC15 DUSP7 HINT1 MRPL2 MAPK1 PGP SH3RF1 ST3GAL3 XYLT2 PHAF1 FNIP1 SLC38A1 PCDH17 BAALC STRBP CYLD TBPL1 RAMP1 GLRX5 CPEB4 TUBGCP4 CDH18 AIFM3 ABHD17C GGA3 SEC23A KDM2B GLRA2 SNAP25 ASXL3 PSMD2 SLC16A6 PLXNA4 PTP4A3 CREBRF
Column: 1471-2202-13-126-S1.xlsx-HVC-Name
Caption: Area X and the POA from starlings. We used a spotted cDNA microarray with 20,**1**  Additional file 1Table S1. Significant cDNA expression in HVC  Click here for file

Genes (126): DPYSL4 GPSM1 ATF4 CLINT1 SRF CLVS2 CD47 PDE7B TRAIP DIPK1B DHRS7 PDP1 NTRK3 DROSHA SPTAN1 RCAN2 NRDC HINT3 PRKACB CFAP36 CPSF6 UCP3 ZNF365 SEC61B GRAMD2A SLITRK2 RABGAP1L TMEM243 IL17RA TLCD4 CERT1 FAU DLG1 PPP2R5C OGFRL1 TRA2B AVL9 LARP1 BRWD3 MAPRE1 MND1 NENF HPS3 SBNO2 GABRB2 CDCA7L SHC3 PFKP CHRM5 TSR3 GPATCH8 NME6 ACVR2B CREM ITPK1 SLC39A6 DOK7 OMG CACNA1B CAP1 PTGR2 GFPT1 PSMD2 DNAJC19 ERI1 DGKI SUB1 SASS6 FGFRL1 HADH FAM168A NPTN LNX2 AGMO EIF2AK2 TAPT1 ADAM10 ARL5B RNF170 ZBTB44 RORA ABCC3 CPM GPM6A MRTFB STXBP1 GRIN1 INSIG2 TTC7B PRKCD RUNDC3B SMARCC1 ATXN1 NCS1 LRRC7 JMJD6 NCAM1 KITLG YPEL5 SKAP2 TIPARP CACNB2 CBARP TNK2 SUPT7L LRP4 TNIK DNAL1 LMO1 SRRM4 MIEF1 HOMER2 NOPCHAP1 FBXL5 CASK DCLK1 CXADR SEMA4B DGKZ RIMS1 KIF11 MDM2 PLEKHG4 STARD5 SMPD3 KPNA4
Column: 1471-2202-13-126-S2.xlsx-Area_X-Name
Caption: Area X and the POA from starlings. We used a spotted cDNA microarray with **2**  Additional file 2Table S2. Significant cDNA expression in Area X  Click here for file

Genes (89): CHN1 PHB1 EEF1AKMT2 USP24 PRPF39 USP20 CDC23 RNF114 ITGB1BP1 TMTC3 BORCS7 DNAJC19 RBM25 HSPH1 CXXC4 IRF2BP2 STIL HSPA2 IMMP2L NR2F1 VPS25 PDIA6 MED21 SHANK2 FABP7 ALG1 PRRC2C VAT1 NELFA NIT2 SUFU GNA11 CCDC6 GPN3 ADGRB3 ESR1 KCNA1 PSAT1 PTP4A1 ATP6V0A2 ZCCHC8 WDR33 PTGR1 MED8 LAS1L EML4 PNLDC1 C5orf22 GTF3C3 ZCRB1 CRYZ CTTN POLR2L ADRM1 USP49 MTA1 FNBP1 LUC7L2 HSP90B1 TIMP3 MRPL42 KNOP1 UNC45A EBAG9 RHOBTB3 BPHL USP1 LHX8 SAG VIP ISY1 MAN1A2 RPP30 NR2C1 RTRAF PRDX3 GABARAPL2 SRFBP1 NDUFAF4 LHX6 NFRKB NUCKS1 NSMCE2 P4HA2 CLIP1 RSL24D1 ARIH1 GCLC N4BP1
Column: 1471-2202-13-126-S4.xlsx-Sheet1-Name
Caption: the POA from starlings. We used a spotted cDNA microarray with 20,160 addresses representing 17,21**4**  Additional file 4Table S4. Significant cDNA expression in POA  Click here for file

Genes (145): MTPN PRRC2B GALM MUL1 RPN1 SGK1 ACO2 TECPR2 FOXP1 RAI14 MAF TNFRSF21 BCAS1 BICD1 UBE2I MLXIPL MAP2K4 SHANK2 SGCE EIF2A ABCA2 HMOX1 RHCG GOLGA2 ABL2 ITGB5 MAP1B PRKACB ZNF281 ATP5PD SLC16A6 COLGALT2 RABGAP1L STXBP5 DCN ATP2A3 FN3K SDC1 DIO2 DHX35 SMAP2 CISH SH3BP1 FGFR2 ARMH4 ST3GAL5 DLAT FLT1 FRYL KLHL36 RPL5 API5 INF2 SRSF7 SMOX ABCD3 BTF3L4 UBE2J2 PCF11 SETX PDHB PDS5B FABP4 TPCN2 NFKB1 PPP2R5D PIK3IP1 ACADS FUT8 FEZF2 GAPVD1 NDUFS6 HS3ST1 AP5M1 TET2 COPE QKI NENF LDB2 MTHFD1 TENM2 GHITM ZCCHC24 CHN1 ELAVL2 SLC46A3 SQLE CCNI DOCK4 KCNV1 ACSL4 HUNK REEP2 GPD1L MYB NDUFAF2 PPEF1 CLASP2 GNAO1 PTPRR PLEKHO2 VPREB1 DENND2B SPECC1 PVALB ZNF438 AAR2 RAP1GAP2 CYP51A1 SH2B3 ST3GAL3 USP38 IAPP SPEF2 CTBS TPBG EXD2 GPM6A DAGLB SLC6A9 POC1A CCPG1 MPP1 DNAJC12 ABI2 KIAA1549L RUNX1T1 PLPP3 NFRKB CRY1 RAB30 EPHA3 YPEL5 STXBP1 C9orf78 RIMS2 RNF157 PTTG1IP ARPC5 ANK2 PRRC2C PIK3R3 FAR1 RELN PTPRE
Column: 1471-2202-13-126-S3.xlsx-RA-Name
Caption: addresses representing 17,214 non-redundant products of an estimated 11,500 genes designed specifically for songbirds [2**3**]  Additional file 3Table S3. Significant cDNA expression in RA  Click here for file

Paper: PMC3485171
